Source: Rummagene, which extracts columns of genes from supplementary tables. Genes are given as human symbols even where the study used another organism, and not in the table's order.

Genes (6): C5, C3, C7, C4A, C2, C6
Column: research.0293.f1.pdf-3-Atom

Genes (7): C7, C5, C3, C2, C6, C9, C4A
Column: research.0293.f1.pdf-3-Atom_1

Genes (6): PLAC8, C4A, SUPT20H, C3, C9, C12orf57
Column: research.0293.f1.pdf-3-Atom_2

Genes (7): C4A, C3, C2, C12orf57, C9, C6, C5
Column: research.0293.f1.pdf-4-C

Genes (7): C5, C3, SUPT20H, C7, PLAC8, C4A, C12orf57
Column: research.0293.f1.pdf-4-D

Genes (5): C5, PLAC8, C9, C12orf57, C2
Column: research.0293.f1.pdf-4-A_1

Genes (6): C4A, C2, SUPT20H, C5, C6, C12orf57
Column: research.0293.f1.pdf-4-C_1

Genes (6): PLAC8, C7, SUPT20H, C3, C4A, C5
Column: research.0293.f1.pdf-4-D_1

Paper: PMC11020146
